Paper: PMC6447671
Source: Rummagene, which extracts columns of genes from supplementary tables. Genes are given as human symbols even where the study used another organism, and not in the table's order.

Column: fimmu-10-00582.nxml--GeneBank_ID
Caption: plasmids, genes, types of experiment, and Genbank ID for this paper were listed in **Table 2**  The plasmids, genes, types of experiment, and genebank ID were used in the articlePKZPKRIRF3STINGZDHHC1IRF9STAT1STAT2STAT6eIF2αIFNADAR1IPS-1TBK1
Genes (11): STAT6 STING1 IRF9 TBK1 STAT2 IRF3 STAT1 EIF2AK2 ADAR IFNA1 ZDHHC1
